Paper: PMC10312665 (part 2 of 2)
Source: Rummagene, which extracts columns of genes from supplementary tables. Genes are given as human symbols even where the study used another organism, and not in the table's order.

Column: media-3.csv--FeatureName
Caption: Supplemental Database S1. For LAM-2 7 clusters were also identified (Supplementary Fig. S2A–B and **Supplemental Database S2**)
Genes (2118): CSF3R, SSH2, UBE2B, ERP44, ARRB2, CBFB, FGFR1OP2, PSMB4, CUL4A, RNASE1, MICAL3, MSN, FDFT1, C3, EGFL7, NPTN, ECE1, C11orf96, UBC, MTG1, COPG1, PSMB2, RAB5IF, TCEAL4, BMERB1, SBNO2, SDHA, UBP1, CSF1, PTGIS, RHOB, GABARAPL2, RAC2, ACTA2, UFC1, MLPH, TNRC6A, LMNA, BSG, DLC1, ADI1, SAMD9L, HSPA5, PIM1, PSMB10, SPAG9, VAMP2, EP300, MAST4, PLA2G7, DCTN1, S100A10, VEGFD, NEK6, SERPINF1, WDR83OS, VEGFA, CIRBP, IFI16, PTPN1, NHSL3, TIAL1, MAX, AKAP13, GBP5, PDCD4, LTBP4, CAPN1, SQOR, SURF4, CAP1, TMEM59, LTB, PPM1G, TFRC, PDLIM2, ANO3, S100A4, IFI6, MORF4L1, BCAM, UPP1, EIF1, NR1H3, NAP1L4, PTPN6, CLASP2, SRF, ABCC3, DDX5, CSTF3, FKBP9, ISCU, TGFB1, ARPC4, MEF2A, ADAMTS1, PSAP, OSCAR, AOAH, YIPF4, FCGRT, FOXP1, PRPSAP1, CIRSR, GUK1, DUSP3, CCDC12, SCAF11, MS4A6A, UBQLN1, TCEAL8, HADHA, CAPZA2, JTB, CYB5A, PSMD4, AHCYL2, LASP1, PALM2AKAP2, HAND2, KIAA0930, BTBD7, PGAM1, NAB1, LAMTOR1, SPOCK2, ADCY7, DST, YWHAH, CHMP2A, MAP3K11, CD276, SLC26A11, BRD4, ATP5IF1, CTBP1, NUCKS1, H2BC5, CST3, TGOLN2, H2AJ, SSR4, LTAP1, STX4, MYO1B, PRRC2A, DPYSL2, ILK, ARPC5, PTGES3, STAT2, CCDC88A, TC2N, TSPAN14, COL6A2, TRA2A, PRMT2, PTPN12, AGAP3, RNF149, VCP, PGK1, ATP13A3, PYURF, CIMAP1B, JAM2, GEM, FIS1, NRP2, CYBRD1, SLC31A1, SKI, COL5A1, PTPA, PFKP, P2RY14, TTC7B, PGRMC2, TMOD3, RFTN1, RAB7A, ZNF655, RAPGEF1, USP22, SLC2A4RG, THEMIS2, MAP2K2, STX16, EIF1B, SLC22A3, POLR2F, SNX30, AEBP2, COMT, INPPL1, ITM2C, DOCK2, PSMA7, STK4, CNOT12, SLC38A6, PSMF1, CAPG, MPRIP, RAB11B, ATXN2L, TBX2, FXYD1, RAB31, GSTP1, EPHX1, C1R, CTNNB1, KHDRBS1, LSM14A, FKBP3, RBM3, SSR2, CSGALNACT2, CALCOCO1, EMP1, SNX1, RAB21, MCAM, PLXNB2, PPP1R12C, DHCR24, PLAUR, NFATC3, STT3B, TFEC, TFPI, MAN1C1, UQCC5, SNRNP70, VDAC3, UQCRC1, NAPA, NCOR1, BIRC3, STX11, MRFAP1L1, CMTM6, CDK4, HNRNPH3, DHX15, DOCK8, C1orf198, IQGAP1, NXF1, FCGR3A, CD52, LTA4H, TNFSF10, SMARCC1, ATG4B, HLA-DRA, PARVA, ID2, FLCN, NDUFV1, SERF2, AMDHD2, CTSD, APOC1, PDLIM3, SIPA1, ITPKB, NCKAP1, TAPBP, MBD2, MT2A, SRPRA, CCDC47, OS9, OLR1, MED15, FOXO3, SFTPD, EMP3, DYNLL2, VTI1A, ARHGDIB, PEA15, FCER1G, CCT3, IFITM1, GUCY1A1, DTNA, MAPK14, ITPK1, USP4, TOP1, IFNAR1, S100A13, EGR1, MLF2, AEBP1, CD151, HLA-DRB5, TEAD1, CLIP1, ATP11A, MGST1, WDR26, S1PR3, MKRN1, IGF2R, UBE2E2, IVNS1ABP, GNAI3, CCDC88B, PLEKHM2, WDR33, DACT3, UTRN, ARPC1A, HNRNPDL, GATAD2A, ZC3H4, PDLIM4, FXYD5, BNIP2, CDH5, FKBP5, SLTM, ITGAV, FXYD6, COX7C, PALLD, ATP5F1D, SEC22B, ATP5F1B, RASSF4, GLG1, INPP4A, REXO2, C5AR1, COPA, DDHD1, ANPEP, RNF187, HNRNPC, BMPR2, INTS11, DR1, CD3D, KLHL5, FBXO32, SFTPB, ITGB2, PHLDB1, TP53I11, LPCAT1, MAF, MDM2, HOOK3, TIMP1, ATP1A1, PAFAH1B1, DEPP1, SLC39A8, SPARC, SLC15A3, RNH1, FKBP1A, GTF3C1, DDX46, NHERF2, HNRNPH1, PPP1R15A, UBE2H, H4C8, ANTXR1, TSPAN4, GNAS, FYB1, BTN3A3, AQP4, SQSTM1, ITGB1, ATP6AP2, PGD, SLC40A1, CYP27A1, MYO15B, TRA2B, CARD16, UBL5, STAU2, MORF4L2, SRGN, CD47, GLYR1, PLPP1, BANF1, RGCC, MRC2, GOLGA3, FILIP1L, RIN2, PPP1CA, BCL7C, CHURC1, ZNF586, SORT1, MMP14, STX7, PHACTR2, MRGPRF, TAF15, CD93, ITGAX, CHLSN, LITAF, HERPUD1, UQCRQ, CD63, SON, STAT5A, GABARAP, DTX3L, HOXD10, LAMP2, GCHFR, FBXW4, APH1A, AP2M1, H2AC21, CREBL2, NELL2, PPP2R5C, CAST, SPIN1, GDI1, ADGRF5, EIF3A, SYNE2, SAR1A, SLC25A3, HLA-F, CD53, ST13, IKZF1, EIF4E3, TAGLN2, OAZ1, HLA-E, PICALM, RRAS, ADA2, ASPH, RBM6, CCL2, NPC2, PRPF8, POM121, TOP2B, CLDN5, LDB1, CPM, VAT1, BET1L, VPS13C, XAF1, TIMP3, SMARCA5, ATOX1, HLA-DPB1, ATRAID, TOX4, ATP5PF, TCEAL1, ZNF532, CCDC91, TAGLN, SAP18, NDUFA13, NFE2L2, EPN2, RBX1, VCL, H1-5, GLUL, PITPNB, MAPK10, SRSF1, RTRAF, UBB, GPX3, HSPA9, NISCH, KRT8, HNRNPA2B1, CDV3, ECH1, CXCL12, NPL, ABR, HINT1, RALGDS, FBN1, CALM3, ANKRD10, CD96, SLC39A1, PREX1, CTTN, ANXA7, PSMB1, TNFRSF14, FAM204A, POR, EHD2, BGN, CD55, CUTA, CNPY3, ATG7, SLC38A1, LGI2, SAT2, ITGA5, PDLIM7, PPP1R18, USF2, POLR2L, NFIX, TMOD1, TBL1XR1, RELL1, ZSCAN18, MDK, GSN, RPN1, MAF1, FNDC3B, GBP1, SUPT5H, TM9SF2, ACE, EEF1B2, SNX3, RNF11, H4C4, GPATCH2L, DOCK4, OGN, BHLHE40, YTHDC1, CD44, SCGB3A2, THBS1, YWHAB, NUFIP2, PSMC5, MGRN1, PFDN5, CLEC2B, TIPE3, SELENOM, ZBTB4, ARF4, SERPINB6, ERGIC3, TUT7, RBM25, LRCH4, BRD2, POLD4, DUSP1, COX6C, NBL1, CYTH2, UBD, UGP2, EDF1, KIF1B, NOP53, SELENBP1, EEIG1, PBX1, TMC6, SZRD1, HSD17B11, SHTN1, JCHAIN, TGM2, CTDNEP1, HSPA1B, HMOX1, CYBB, CYBA, ZFP36L2, SET, GSTK1, EIF4H, HECA, CEBPD, STRAP, CCAR1, KLHL24, TXLNA, SELENOH, MGP, IRAG1, G3BP2, TLE5, RUNX1, PLEKHO1, PARP8, MARCKS, SEPTIN2, PLSCR1, FGFR1, LRP1, KMT2D, GTF3C6, TRIR, SIVA1, HSBP1, SLPI, FLOT2, CCN1, SFTA2, DHPS, TRIM28, NRP1, HCFC1R1, GAS6, CSNK1D, EGLN2, AP2A2, C1orf116, PFKFB3, LRIG1, OSBPL8, CD3E, SFPQ, IKBKB, PDCD6IP, KCNAB2, C11orf58, SFT2D2, ANXA6, SH3PXD2B, IL7R, NDRG2, NDUFS8, PHF1, COPE, CPSF1, ATP5F1A, RBM33, HNRNPU, PTTG1IP, PTPRE, GOLGB1, RAB4B, MICA, CD9, C12orf57, TREM2, VIPR1, ACTR1B, MICAL1, CHD4, UBXN4, ARHGEF1, SEPTIN7, STAT1, LARP4B, SNX13, CBLB, LMO3, SCARB2, PTK7, MAPRE1, CPNE1, MEIS2, PLA2G4C, KLF6, SMDT1, STAT3, TUBB6, RBBP6, USP11, UBE2Q1, APOE, AURKAIP1, NFIC, GPRC5A, H4C5, DENND5A, SPTLC2, MED13L, SPPL2A, MXI1, CREG1, CSNK1G2, FBLN1, REEP3, IGFBP4, VPS45, MUC1, EIF3G, COL1A1, ZBTB38, SAMHD1, RTN4, ORMDL1, UBR4, SETX, GM2A, HSPA1A, HIF1A, ATP6V0D1, COX6B1, EIF4G1, ITM2B, MKNK2, TJP1, FCHO2, FTL, SEL1L3, PLS3, KIF1C, LHFPL6, LAMA4, CCSER2, TRAM1, URI1, TM4SF1, SUN1, FAM50A, PCBP2, BEX3, DCN, NUTF2, EIF3D, SPG21, RNASET2, GRK2, AGER, DIAPH1, ZBTB7A, IL17RA, JAK3, RBM39, NME3, BCL6, COTL1, DNAJA1, MYLK, WASF2, FMOD, RGS3, CLU, CLCN7, GBP2, ANXA11, SRC, MAP4K5, ADAMTS19, LMOD1, CCDC6, TIMP2, ASAH1, NDUFA2, PARK7, ZNF609, TNPO1, TANK, UACA, BAG2, GOLM1, ADAM9, PCDH7, POLR2B, MMP2, SMARCB1, PITPNA, SRSF7, CLASRP, TMEM63A, PTOV1, YWHAQ, NEDD8, SF3B1, CALD1, GGA2, HP1BP3, TCIM, ARF1, INO80E, UAP1L1, TPM1, TNFRSF1A, FYCO1, PTPRC, PAM, CAPRIN1, CD4, SH3GLB2, TRIM8, ACSS1, IGFN1, MYO6, HTRA1, DBNL, TKT, LGALS3, BCAT1, JPH2, DDX23, SUSD2, ARHGDIA, RTKN2, ITGA3, RNF145, BEX4, RGL2, MPEG1, PBX3, PA2G4, COX7A2, SIN3B, PRLR, ACADVL, CLIP4, GPNMB, CTSZ, CAPN3, SF3B2, CFL2, ECHDC2, MLEC, FBXO7, PSMD8, SSBP1, SMARCE1, CCL18, FMNL1, MAP4, SEC11A, KYNU, ILF3, RBFOX2, SLC11A1, SEC23A, BPTF, ZNF276, TMED10, KIF5B, NUCLEOLIN, NFKBIA, HERC4, ARPC2, RBPJ, UBE2L6, MDM4, DEK, LUC7L2, PTMS, ZNF358, TAMALIN, CSTB, TRAPPC5, UQCRC2, PTGDS, S100A8, PDIA4, SLAMF8, CDC16, CALCOCO2, SLC38A10, EMP2, TRIP6, TLN1, OGA, EEF2, CFLAR, ICAM1, RWDD1, SLC25A25, SOD1, RTF2, POLR2G, COMMD6, RING1, ASAP2, CPE, DDX17, RABAC1, GGNBP2, P4HB, ATL3, ATP8A1, IL6ST, NDUFB7, AFF1, FGF7, GSAP, GBP4, UBE2G2, PTP4A3, PSMA5, SFTPC, RPN2, CREBZF, SNRPC, SOD2, SCPEP1, ENAH, PPM1A, XRCC5, ACSL1, YY1AP1, RAD23A, GTF3A, COL14A1, NONO, WNK1, CD37, IL4R, MYH9, RNF166, TYMP, CASP4, ZFP36L1, IFFO1, STING1, ARRDC3, ACTN4, MALL, TBC1D2, DIDO1, CYLD, CNN2, HEXB, MAP2K3, C19orf53, ZMIZ1, BCL2L1, HNRNPF, ANXA1, PNRC1, TNFAIP2, EIF4A2, H4C1, RASA2, ZYX, ANKRD11, SVIL, ABI1, CX3CL1, MFSD1, PGLS, UCP2, INTS3, ATP5F1E, CFDP1, SLC7A2, UQCR11, MBNL2, DNPEP, ZCCHC14, TRIP12, ORMDL3, MBP, MEAF6, ARL4C, NDEL1, SPEG, MSL1, SPTAN1, EMD, IL2RG, S100A6, RALA, RBM12, DLGAP4, EMILIN2, MICOS10, ADGRA2, SORBS1, PLIN2, MYL12A, CSK, AKNA, PLEKHA2, WFDC2, C7, PLEC, TCF25, TBC1D1, TCIRG1, CHCHD10, ANKRD36C, ZRANB2, BECN1, PPL, EEF1D, KPNB1, LST1, CAVIN1, CHCHD2, UBA52, DENND2B, USP34, SPSB3, SPCS3, HNRNPA0, MTSS2, S100A14, PLXDC2, NARS1, RBM5, KMT2E, NUPR1, CLSTN1, NFE2L1, SPTBN1, KRT7, GABARAPL1, SEC31A, REX1BD, CSNK2B, CAV1, NSA2, DBI, ARHGAP31, TSPAN3, MAP7D1, ESYT2, GYPC, CRYAB, ZFAND5, MRTFA, APP, CD14, COPZ1, TBC1D9B, CTSS, DPP7, PRKAB1, LIMD2, SLMAP, WDR82, TRMT112, U2AF2, TMX4, HNRNPA3, COX8A, SIGIRR, H2AZ2, RAMP3, AP1S2, APBB2, FBXL5, AQP1, SLC22A31, CLTA, TDP2, ADGRE5, PABPC1, DCAF8, BCL2L2, SSR1, PLAAT4, PPIB, RABGAP1L, LUM, THRAP3, SPARCL1, CELF1, PTPRF, MTDH, PRP4K, ACIN1, MS4A7, SERP1, M6PR, PDLIM5, NME2, SUMO1, HLA-DPA1, UQCRB, CDS2, ARHGAP17, PRR13, MYADM, LIMD1, PECAM1, LIMA1, GAA, FXR1, HNRNPR, ZNF33A, ACAP1, SH3PXD2A, GADD45GIP1, ZEB2, CD46, SORBS3, RBPMS, THSD4, ABHD2, EIF3H, JAZF1, PDXK, MINK1, BCL9L, MAPKAPK2, PDIA6, CCL5, PATJ, AHSA1, ATP8B1, PRKG1, PRDX5, SPECC1, SERBP1, NR4A1, CD163, CLIC1, ATP5PD, MLXIP, TMED2, MACROH2A1, NCOR2, GNAQ, LTBP3, HOPX, TIA1, HMGN3, EIF3K, PTK2, MAT2A, H1-10, HUWE1, SH3BP5, MAN2B1, AHNAK, RMDN3, BAG1, LMO7, MATN2, APOL3, SLC8A1, ATP6V1A, TBL1X, PML, HSPE1, KDELR2, AGO2, CTR9, B4GALT5, IER2, ALDH1A2, CHKB, TBC1D2B, CD164, LZIC, PPP2CB, TGFBR2, GOLGA4, TNIP1, GANAB, VOPP1, ENG, EIF4A1, DDB1, MYD88, OCIAD1, RUSF1, TAF10, NCF2, PSME1, CAPN2, PDCD5, SUPT6H, TUFM, LAMP3, PRRC2C, AZIN1, PKD1, HNRNPLL, NCSTN, PGGHG, ATP5MF, COL1A2, ZFP36, TACC2, IL10RA, RACK1, ZNF106, HPGD, CHTOP, PNPLA2, DHRS3, MLLT6, IRF3, FGL2, NEK7, STOM, DENND2D, PPFIBP1, ILRUN, FAM193B, BCL3, CREB3L1, CAPNS1, RAP1A, HLA-DMA, CD68, PNISR, EEF1G, STK17B, ATP5ME, BST2, CALR, H4C3, DDX3X, BCLAF1, TAP2, ANKRD13D, SEMA3C, HTT, NDUFS5, PHC3, DNAJC21, CCNG1, UBR5, PPP4R3A, HABP4, PHYKPL, WIPF1, DCTD, CCT7, ELAVL1, IFIT3, PRKACA, GNS, CNN1, KCNK6, CALU, TMEM50A, S100A11, ALKBH5, IFNGR2, TM9SF3, LMAN2, RER1, RMND5A, BZW1, BCAP31, BSDC1, CBX6, HGS, NIBAN1, PAPOLA, STAT6, PPP1R12A, LY6E, AP2S1, MTPN, FERMT2, RAB10, THBD, ARRDC4, AFDN, COX4I1, NAGK, NR2F1, CDC42EP1, KPNA4, ANAPC16, LIMCH1, SERINC1, CDC25B, RANBP2, ETS1, SAFB2, MTERF4, TAX1BP1, RCC2, PSMB8, IK, ARID5B, IFITM3, CPEB4, EDEM1, IRF1, TMEM123, CLIC5, ESAM, RHOT2, STUB1, TMED9, RAB23, DDX6, LSP1, LRPAP1, YPEL3, TRIM38, RAB5B, ADH5, RHOA, EHBP1L1, CDC42BPB, C1QC, ALDH2, UBA2, C14orf119, FPR3, CANX, PRDX6, CYB5R3, CXCL17, ZFC3H1, CYP1B1, MYL9, PSMA4, SGK1, CCT8, BTN3A2, SH3YL1, METRNL, INMT, ANXA5, CXCL9, CORO1A, HSP90AA1, FOLR1, CTSK, BCL2L13, GTPBP1, TBC1D22A, GPX4, HBS1L, ZNF207, ABHD12, FLII, NUMB, APOBR, SIRAL2, ANTXR2, EFNA1, KXD1, SNRNP200, LUC7L3, THOC7, RSRP1, ETS2, POLR1D, RB1, MYH10, CAPZB, VGLL4, HSPG2, ENO1, PILRB, METAP2, ERN1, SMG1, VASP, GTF2I, MED25, TXNIP, ZFP91, CMPK1, OSTF1, SCD, EID1, CEBPA, MARCHF2, RALY, SHFL, BRWD1, LAMA5, RNPS1, ITGB6, SERPINA1, MITF, CDC50A, CHIT1, LBH, NDUFA1, PTEN, ARIH1, NFIB, ACO2, AHNAK2, SAT1, VIM, FARP1, CHD2, IGFBP5, AKT2, HIPK3, FNBP1, APOL6, SDCBP, RAB2A, CNN3, LAMP1, PEBP1, HSPB7, SHISA5, ZNF385A, AK1, KCNMA1, CRLF3, DAZAP1, SYNM, TALDO1, ESYT1, ARHGAP9, PCBP1, MYO1F, CRTAP, ATP6V0B, POLDIP3, SH3BP2, VPS36, ARGLU1, LAMTOR4, DENND4C, PARVG, PPP1R10, NCOA7, WDFY4, FBP1, LAPTM5, NDUFS6, RAB5C, FOS, HNRNPD, GNAI2, MFGE8, KCTD12, COPS6, RERE, IDO1, CD40, PNRC2, MTUS1, SLC34A2, HDAC9, HLA-DOA, HDAC7, CIITA, RAB18, LAPTM4B, PPP1R9B, CAMLG, GRINA, PMP22, TM4SF19, HOXA10, MARK3, RNF130, FYRD1, THOC2, TXNDC5, BACE2, HDAC5, QKI, TRIM22, SUMO3, NUMA1, APOL1, TNKS, PPP4R2, PRPF6, TMEM230, FAM20A, RFX5, NDUFAF3, CASC3, RNF213, MAP1B, AKT3, RAB5A, MBNL1, RALB, TCF7L2, N4BP2L2, ZNF428, LAMB1, NABP1, PIGR, A2M, SYTL4, DDX39B, LIMS2, EMILIN1, HLA-A, HSPD1, CACNA1C, PIM3, CLEC3B, SND1, DCAF7, JUN, CPSF6, TCF21, DUT, FLNA, HLA-DRB1, MAP3K20, USP7, NECAB2, DDRGK1, BMP2K, ERGIC1, CTSH, SSR3, PRUNE2, ATP6V1B2, TMEM109, PPP1R14C, EIF4G2, SLFN5, XRCC6, SLC44A2, CTSA, SRSF6, HDLBP, C4BPA, OAZ2, SNX10, TOMM7, WDFY1, CTDSP2, CDC42SE2, ATP13A4, KIF13A, KHSRP, SPON2, GABBR1, ADAR, UBTF, HDGF, NCKAP5, PHB2, SLCO2B1, S100A9, MGAT4B, VDAC1, NPDC1, EVL, KLC1, MOB1A, PRDM2, GRN, GMFG, NKTR, GOLPH3, RBMS2, BNIP3L, CAVIN2, LAMB2, CSF1R, C6orf62, ATP8B2, NSD1, HMG20B, IDS, COX14, DNAJC7, CMTM3, ATP6V1F, CDKN1A, CHMP3, QSOX1, DVL3, SMAP2, PPDPF, SF1, SDF4, UBE2V1, EFHD2, TMEM219, PPP1R12B, UQCC1, SMAD3, MAZ, SH3GLB1, ACVRL1, ATP5MG, PHLDB2, KDM1A, IFITM2, ACP5, ITGB5, NME4, SREBF2, HNRNPUL1, ITGA1, LIPA, ALOX5, COL6A3, MGAT1, HEXA, SHKBP1, LAP3, ZCCHC24, DTX3, SMAD2, SIAH2, TGFBR3, SENP6, NAPSA, HECTD1, SEC63, PARP14, ST6GALNAC6, CPA6, ANP32E, EPAS1, CENPT, MARCO, EPC2, TMEM43, SYMPK, SKIL, CRIP2, CSDC2, CCNL2, ADD1, SRRT, NDFIP1, KDM6A, FBLIM1, USP33, BTN3A1, TMSB4X, TXN, VPS29, RNF146, DAPK1, BLOC1S2, PDS5A, TCEA3, TNC, ARF3, PABPC4, NENF, CFH, EIF3L, MFAP4, WFS1, KDM2A, ATN1, LGALS3BP, SUN2, TMBIM6, KANK2, UBE2I, TNKS2, GDI2, TSPO, FAM120A, MIER1, ATXN7, CCL19, ACAT1, ADNP, CAT, PRRC2B, USP25, SEM1, AKT1, SYNGR2, SPI1, ANKHD1, ATP2A2, C1QA, PLXND1, REEP5, ATP5MC2, RAC1, PSMB9, C1orf162, CTSC, IFI30, CCN2, DRAP1, XBP1, HMGB1, NOTCH2, USO1, UBA1, SELENOP, SEPTIN10, WARS1, POLG, SMAD6, ZMYM2, ARHGAP45, ATP9B, CHMP4B, H3-3B, SSBP3, TCP1, IL1R1, ACOXL, ARPP19, CCND3, AIDA, PFN1, EIF2S3, COL6A1, MAPK1IP1L, LENG8, B2M, ROCK1, COL4A5, AP3D1, EPN1, ATP2B4, SRSF5, VEGFB, QRICH1, EIF4B, CCL21, MVP, BAZ1B, PLEK, TMC8, ARAP1, FKBP8, RARRES2, COL4A1, CLEC2D, RENBP, TACC1, PLD3, PNN, DDX24, HCLS1, TES, COL16A1, THRA, DELE1, LYZ, HSPB6, TXNL4A, WDR1, ANXA2, RAB13, NBEAL2, GLS, FDX1, TGFB1I1, RNF13, YIPF3, DAB2, CLTB, TGFBI, RILPL2, PLN, SAFB, AKAP9, CNBP, VPS28, EIF5, SH3BGRL, PBXIP1, ATRNL1, KMT5B, PCP4, AHCYL1, CBX5, VSIG4, RAMP1, OGT, NR2F2, OPTN, TMX1, RELA, SYPL1, SEPTIN9, SSU72, C1S, CTNND1, ABCA3, DRAM1, ERH, UBXN11, YPEL5, FUS, ARPC3, APLP2, TTC14, SRSF11, BRK1, MFSD12, SLC5A3, LRRK2, NECAP2, MCL1, ARL6IP5, TPM2, EMC10, STK10, COX5A, LRP10, ERP29, PSMA1, CDH11, PSMD13, NDUFA11, ATP6AP1, HES4, SDC3, IRF8, C1QB, ARL6IP4, RIN3, HLA-DMB, THBS2, ACTN1, HK3, DECR1, GJA1, EIF3M, GREM1, GPI, CHI3L1, CLTC, WSB1, COPB2, SKAP1, ZMPSTE24, ZNF783, TTC3, SOD3, PET100, PCSK7, HLA-DQA1, RAB14, TMEM165, FBH1, ALG13, DMPK, MSR1, TMBIM1, DES, TPP1, MYOF, NRGN, AP5B1, NFAT5, HSPA8, CCNL1, CYTH1, CLEC7A, STXBP2, IFI27, SDC4, VWF, ROBO4, UBL3, BCL2A1, CDC42SE1, MIMS2, IRF9, UBE2D2, KMT2C, TNS3, CLIC4, PHPT1, TRPV2, MXRA7, DDAH2, CYBC1, PPP1CB, CLPTM1L, RXRA, ARPC1B, LAIR1, GNB1, KTN1, GRSF1, VASH1, COX6A1, CD99, GASK1B, SMARCA2, AGPS, PKIG, IGSF6, PAWR, GK5, LIMS1, UBE4B, CD74, FABP5, LCP2, INF2, SRRM2, UNC13B, RAB11A, ATP1B1, SELENOK, FUBP1, ID1, USP15, MCRIP1, CTSB, PJA2, FCN3, OTUB1, FOXN3, HPCAL1, MATR3, HK1, CTDSP1, ARMC9, ZDHHC20, SPINT2, ACTB, SLC38A2, TMEM140, NUDT3, CUX1, TUBGCP6, SP3, YAP1, TRIOBP, NDUFB10, RSL1D1, FNIP2, PPFIA1, CCNI, MICAL2, TSPAN13, CYB5B, MGST3, TLE2, BAG6, CSDE1, TAOK1, TNFSF13, DYNC1I2, GRB2, SYNE1, KIDINS220, SRSF3, LARP4, ADAMTS5, NOP10, LGMN, ESD, RNF123, COL4A2, ANKRD29, DSTN, ARLN, MTCH1, VAMP8, DIAPH2, TYROBP, TNXB, MRC1, GRAMD1A, JUNB, CDKN1B, PTGER3, DPP9, ATG16L2, LUC7L, ARHGAP18, SFRP4, IGFBP7, PPP1CC, VMP1, MMP11, CNDP2, RNF10, PCM1, CGGBP1, COX5B, ARHGEF2, OST4, COX17, PSMD11, SH3BGRL3, MIF, LAMC1, MACF1, MYO9B, SYNPO2, PSME2, COL3A1, RIT1, LZTS2, TMEM259, SCP2, TAP1, C16orf89, ANKRD44, PPP3CB, NDUFA10, LPP, ZMIZ2, NDUFB11, OBSL1, AKR1A1, WDR6, NFKB2, CARD8, FAR1, ALDH3A2, CTNNA1, CCND2, SLC35H1, NUCB1, YWHAG, CRIM1, SMCHD1, RBM17, SLC3A2, USP53, SRSF2, SMTN, CERS2, MARCHF6, VPS4A, CRIP1, CFD, WAC, ARID5A, CD81, MYO1C, PDGFRB, WBP2, PTBP3, SERPING1, ATP6V0A1, PPP6R2, FTH1, CORO1C, GLRX, ITGA8, ANP32B, PKD2, CLK1, HNRNPAB, ATXN10, ARHGEF10L, SELENOW, TSC22D1, IL32, DYNC1H1, GSTO1, SEPTIN6, SETD3, HSPB1, PLEKHO2, RAB1A, AMOTL1, UBXN6, PCMTD1, NT5C2, GNPTG, HLA-C, BAX, FGR, FN1, FEM1B, ASXL1, DNM2, FSTL1, H1-4, VAMP5, TNS1, SNX29, PRNP, CCDC69, LGALS1, GLIPR2, HNRNPUL2, BRI3, ACTR3, APRT, UNC93B1, RCN2, ATF4, ISOC1, FLOT1, RAMP2, RNASEK, ARID1A, ANO6, PI4KA, GPCPD1, CCDC50, NKX2-1, LTBP2, FNBP4, COLGALT1, GNLY, PACS2, CAV2, PDCD6, RUFY3, HSP90AB1, GIMAP4, ESR1, ATOSA, LCP1, ADIRF, NIBAN2

Column: media-4.xlsx-Array_Data_3-Antibody_Array_Assay_Results; media-4.xlsx-Array_Data_3-Assay_Data; media-4.xlsx-Sheet5-Unnamed_0; media-4.xlsx-Array_Data_2-Antibody_Name; media-4.xlsx-Array_Data_2-Antibody_Name_1; and 3 more
Caption: a panel of kinases in isolated LAM-cells through a kinase array (Fig. 2H and **Supplementary Database S3**)
Genes (275): ROCK1, MAP2K5, EPHX1, PTK7, STAT6, ILK, EPHB4, CSNK1G1, CAMK1G, CSNK2A1, DMPK, BCR, GSK3B, PRKX, HIPK2, MLKL, LATS1, ROR2, ARG2, PRKAG2, ANK1, MAP4K4, PAK2, PRKCSH, ERBB3, ILKAP, CAMKK1, PRKG1, HERC3, MAP3K13, MAP4K5, FGFR1OP2, CSF2, MST1R, CDK9, FGFR2, PRKAA2, EPHB2, SGK1, MUSK, YES1, PICK1, GRAP2, RPS6KB2, PRKCA, EPHB1, FGFR4, CSNK2A2, STK11, EPB41L1, EIF2AK2, MAST2, YARS1, TYK2, IKBKB, FLT1, FGR, ATM, MAPK9, CSNK1E, NTRK3, HERC4, MELK, NTRK2, EGFR, PRKACA, LAMTOR3, MASTL, MAP2K6, MAPK1, LCK, CDKL3, MAPK11, CDK5RAP3, IGFBP1, RPS6KB1, MAPKAPK2, WNK2, CAMK1, THAP12, SRC, SLPI, CDK5R1, STAT5A, DYRK2, DYRK1A, ZAP70, IRAK4, EFNA1, MAPKAPK5, SGK3, PRKD3, LRRK2, EPB41, STAT5B, CDKL2, EPB41L3, ACTR1B, IGFBP6, MAP2K3, AHSA1, ROR1, MYLIP, BUB1B, PRKACG, PRKAB1, FES, RPS6KA3, RNASEL, HIPK4, NPR2, TIE1, JAK3, EPHA7, CDK4, MAPK10, FYN, TWF1, PRKCI, MAPK6, CAMKK2, MYLK, MAPK4, EPHA6, AKT1, MYO9A, PIM1, PRIM2, PRKAR1B, RPS6, EPDR1, NEK2, ACVR1B, BMPR2, CDKL1, EPHB3, DYRK4, EPHA2, PRKRA, MAP3K11, PAK3, IRAK3, CAMKV, RNMT, CSF1R, PRKAA1, MAP3K15, CDK2, CAMK1D, INSRR, PAK4, EFNA3, CDC25A, CDK5, CDK6, MYLK2, PRKCZ, LIMK1, MYO7A, CSNK1G2, EPM2A, MTOR, MAP3K5, CDK7, RAF1, EPHA4, SGK2, TGFB1I1, BMPR1A, PRKD2, WNK3, PRKDC, PRKAB2, RNASEH1, CDC25B, FLT3, GRK5, ZMYND8, HIPK1, EPHA5, CDKL4, CAMK2B, CEP43, IRAK1, CDC25C, GRK1, FGFRL1, MAP3K3, CDK11A, BUB1, MAPK3, PRKACB, SYK, CDKL5, ERBIN, CSF2RA, MAPK14, IRAK2, PDGFRB, PDGFRA, IKBKE, AKT2, MAP3K7, CSNK1D, TAB1, FLT4, STAT4, FGFR1, LIMK2, RNASEH2A, INS, SRSF10, CSF1, RPS6KA2, TGFB1, EPB42, BRAF, MAP3K4, STAT2, CDK8, RPS6KC1, GRK6, MAP2K2, STAT1, RET, MAP3K1, PLK4, ROCK2, DYRK3, CDK3, IKBKG, PAK1, ANP32A, AXL, PLK1, MYO3A, GRK4, TWF2, MYO9B, FLT3LG, TYRO3, EPHB6, CHEK1, MAPK12, MAPKAPK3, PA2G4, GRK7, DYRK1B, RPS6KA1, CAMK2A, KDR, EFNA5, BMPR1B, MAP2K1, MAPK8, ERBB2, STAT3, PTK2, PRKCD, ABL2, PRKAR2A, GAPDH, PTK2B, SH3BP5, PTK6, CAMK2D, CAMK4, RPS6KA6, PIM3, ELP1, CHEK2, MAPK13, TEK, RPS6KA5, MERTK
